Paper: PMC5238358
Source: Rummagene, which extracts columns of genes from supplementary tables. Genes are given as human symbols even where the study used another organism, and not in the table's order.

Column: mmc2.xlsx-Table1-Gene_Name
Caption: Supplementary material
Genes (765): CD180, ICAM2, IL13RA2, SYCP1, IFNL2, C2, CD86, CD207, PTGS2, ENTPD1, CD37, EWSR1, LYN, CFD, NOS2, IL2RB, TAP2, JAK1, APP, ITGA1, YTHDF2, HMGB1, RORA, IL18R1, LRRN3, IL2RA, CCR1, IFI27, MR1, CCL17, TXNIP, MUC1, NFATC4, TNFRSF11A, CAMP, CSF3, LY9, CTAG1B, CD14, POLR1G, IL1RAP, NFATC2, TMEFF2, IFIT2, MST1R, PDCD1, IFNAR2, TUBB, TLR4, CASP1, CD27, CCND3, IL10, IFNGR1, CCL4, CD74, TTK, CCL28, C8B, CXCL16, DEFB1, MAPK11, CNOT4, IRAK2, ZAP70, FCER1G, CSF1, TGFB1, TRIM39, USP9Y, LTA, CCL1, TARP, S100A8, IFITM2, MAGEA4, IL1R1, XCR1, BCL10, CTSL, IL32, MSR1, CSF2RB, CCL13, CYBB, ICOS, PDGFC, IRF3, CXCR3, IL12RB2, ECSIT, HDAC3, C1QB, CREBBP, TREM1, CCL3L1, CD40LG, TRAF3, ARG2, CXCL5, CD1B, CD48, CSF1R, MFGE8, IL22, CTAGE1, CFI, MAP2K4, INPP5D, IL17F, MEF2C, PNMA1, CCL25, CCL24, KLRF1, ULBP2, CD22, EBI3, SIGLEC1, CD3E, TNFSF13, KLRB1, CD59, NUP107, CCL11, CXCL14, C1S, ITGAL, STAT4, HLA-A, CXCL8, CYFIP2, CCL2, TNFAIP3, CTSS, STAT5B, EGR2, DUSP4, IL13, PSMB9, ZNF346, MNX1, RIPK2, IL4, VCAM1, CKLF, TLR10, S100A12, COLEC12, FUT5, HSD11B1, TBP, LTBR, CD38, RORC, DNAJC14, CD19, TLR9, IFIH1, BST2, IFNL1, MPPED1, IFNA7, TNFSF4, CDH5, PSMD7, CD68, CD247, HLA-DMB, IFNAR1, HLA-C, TLR5, CD46, FN1, C8G, BLK, CASP3, IL5RA, KLRC1, SLAMF7, FCER1A, CDKN1A, DMBT1, CCL3, TNFRSF9, ABCB1, PVR, CMA1, ITGB2, CD3D, MX1, PDGFRB, DUSP6, GZMK, IL23A, JAK3, IL27, CD5, IL17A, CCL26, IRF4, CD53, XCL2, SEMG1, SERPINB2, CDH1, AXL, ROPN1, AGK, GTF3C1, CCR4, MAVS, TNFRSF13B, IL6ST, NRP1, MAPKAPK2, THBD, CC2D1B, HLA-B, LILRB1, HLA-E, FPR2, CCL5, LY96, SH2B2, IFI35, MAGEC2, IFNA2, IL18RAP, ARG1, IL17RB, FLT3LG, KLRD1, SSX1, F13A1, FCGR2A, HLA-DPB1, CD47, STAT6, TNFRSF17, IL18, ITGA6, MAGEB2, TLK2, CD1A, G6PD, ITGAE, CR2, ITGA5, CD276, IL12RB1, STAT2, ANP32B, PPIA, BATF, TAPBP, SLAMF1, ATG5, POU2AF1, KLRC2, IFIT1, MAP3K5, IL3, CREB1, IRF5, IL17B, PAX5, REL, TNFSF15, MYD88, IFITM1, SPINK5, SAP130, TNFRSF10C, PSMB7, JAM3, TANK, CXCR6, FAS, TNF, AKT3, PIK3CG, MAP4K2, CLEC4C, CLEC4A, CX3CR1, EOMES, CDK1, DDX50, BLNK, IL3RA, ITCH, PSEN2, CNOT10, IL11RA, CD34, ICAM1, CTSH, MAGEC1, TGFB2, MRC1, IL1A, CD63, SLC11A1, CCL15, CD6, NFKBIA, PSMB10, EPCAM, IKBKG, SLAMF6, IL6, LTK, PLA2G1B, LGALS3, LTB, CCL7, MICA, C1QBP, SIGIRR, ICAM3, CD4, UBC, CD274, GATA3, CCL23, IGF2R, TAL1, IDO1, MEFV, CD40, CD24, POU2F2, NCR1, IL9, TAB1, CR1, CTCFL, TLR2, IL33R, CD1C, CCL21, CD1D, SPANXB1, GPI, CTSG, FCF1, PSMB8, CD200, ITGA4, ZNF205, PRM1, JAML, CCRL2, ITGAM, DHX16, CXCR4, PLAU, TNFRSF18, THY1, F12, CRP, MARCO, ITGA2B, IL2RG, SELL, LBP, TNFRSF1B, PRAME, PIK3CD, CD7, A2M, LCK, MAF, NOD2, NCF4, VEGFA, ICAM4, IL15, C9, ISG15, CCL8, NCAM1, GZMA, CD79A, CCR3, PTGDR2, SDHA, HLA-DPA1, TYK2, IGLL1, CCL14, TNFSF8, CD44, TIGIT, IL19, LIF, RUNX1, SF3A3, FLT3, FOXP3, IL21, C6, NUBP1, ZC3H14, IL1RAPL2, IL12A, CD164, STAT1, ATM, CHUK, CXCL2, C1QA, MAP3K1, LAMP3, MERTK, TLR1, SSX4, AIRE, PDCD1LG2, IL22RA2, MME, CD2, SPN, C3AR1, LCP1, IFNA17, SYK, ITGB1, JAK2, IFNB1, TP53, TNFRSF11B, BST1, IL10RA, HLA-DRB4, THBS1, MCAM, CD33, TCF7, TOLLIP, ANXA1, RPS6, IL24, EDC3, CHIT1, IL4R, IL1RN, SMPD3, ZKSCAN5, BMI1, ATF2, OSM, CXCR5, PRKCD, CCR5, PRPF38A, CXCL3, RIGI, CLU, GPATCH3, GUSB, IL7R, MAP2K1, TREM2, CEACAM1, PLAUR, RELB, PIN1, NFKB2, FADD, CFB, TNFRSF13C, BIRC5, FOS, TNFSF14, CARD9, VEGFC, GZMH, CD80, KIR3DL1, CXCR2, ELK1, CEACAM6, MAGEA1, IL13RA1, IRF2, CCL22, IRF7, AMMECR1L, CD163, BTK, CD28, TNFRSF1A, CXCL6, TNFSF18, SPP1, NOL7, TNFRSF8, IRAK4, BTLA, KIR3DL2, IFNA1, CMKLR1, IL34, TLR7, IL17RA, LY86, ITGB4, IL22RA1, PRF1, ZNF143, APOE, CX3CL1, CXCL12, NEFL, SH2D1B, IL5, HLA-DRA, TPSAB1, TLR8, SMAD2, LILRA5, CD8B, IL2, CT45A1, COG7, TPTE, NFKB1, LCN2, IGF1R, PECAM1, IL25, ENG, ADA, CD36, IKBKB, TRAF6, NT5E, TBX21, CD79B, TFRC, PMCH, ITGAX, SPO11, CEBPB, CSF3R, IL36R, SYT17, TLR3, PPBP, MAPK8, CD209, CCL19, IL23R, GNLY, PRG2, TLR6, CLEC5A, CCL20, IFNA8, MASP1, IRAK1, MBL2, PSEN1, CEACAM8, RAG1, STAT3, CXCL1, C5, SMAD3, IKBKE, EP300, IL21R, C4BPA, GZMM, TNFSF10, TNFRSF4, CXCL11, IL16, ALAS1, SELE, IL12B, MAPK3, TIRAP, HRAS, IL6R, BAGE, CXCR1, LILRB3, BCL2, TRAF2, TXK, MTMR14, NFATC3, NLRP3, C1R, SPACA3, BAX, CCR6, CD1E, REPS1, TBK1, AMBP, ATG10, FUT7, CARD11, ATF1, CCR7, MAGEA3, COL3A1, TNFRSF12A, DPP4, PLA2G6, CD8A, IL7, LAIR2, SOCS1, GAGE1, EIF2B4, ITGA2, CD70, S100B, C4B, ATG12, IFNG, PBK, ETS1, DOCK9, HLA-DQA1, CD3G, CXCL9, CD96, IL15RA, IL26, IRF1, HLA-G, ISG20, RRAD, IL11, PYCARD, HPRT1, GZMB, LAMP1, MS4A2, SPA17, FCGR2B, PASD1, OAS3, ABCF1, HAMP, CYLD, NOTCH1, CD55, NLRC5, CCR2, ADORA2A, HLA-DOB, F2RL1, BID, TMUB2, AICDA, SAA1, POLR2A, LRP1, C3, IRF8, PRKCE, SERPING1, MIF, HLA-DRB3, ERCC3, HCK, PPARG, FCER2, TICAM2, ILF3, CD58, TFE3, USP39, CXCL13, LILRA4, CCL27, CD83, CSF2, BCL6, SELPLG, LTF, CCR9, TICAM1, CREB5, CD81, KLRK1, BCL2L1, HLA-DMA, CTSW, ABL1, IRGM, TFEB, CD9, MS4A1, CASP8, TNFSF12, MAPK14, HAVCR2, ATG7, MAP3K7, EGR1, ITGB3, KIT, CLEC7A, CTLA4, SH2D1A, S100A7, ICOSLG, NOD1, RELA, HLA-DQB1, MAGEA12, TNFSF13B, ATG16L1, CD160, NFATC1, CXCL10, FYN, FOXJ1, ITK, TNFSF11, IFI16, FCGR1A, MAPK1, SBNO2, MRPS5, TNFRSF14, CCL18, TAP1, C7, ST6GAL1, CFP, TNFRSF10B, MASP2, MAP2K2, ELANE, LAMP2, FCGR3A, IL1B, ALCAM, PTPRC, FEZ1, RUNX3, IL1R2, CD99, LILRB2, DDX43, CD84, LILRA1, CASP10, KLRG1, CD244, CCL16, CLEC6A, MICB, C8A, KIR3DL3, LAG3
